Paper: PMC11634928
Source: Rummagene, which extracts columns of genes from supplementary tables. Genes are given as human symbols even where the study used another organism, and not in the table's order.

Column: 10142_2024_1499_MOESM7_ESM.docx-0-Gene_name
Genes (13): BIRC3, CCT6A, CPLX2, EGFR, GLCCI1, GSTA1, HLA-DQB2, ID1, KCTD12, MUC15, NT5E, TCIM, TM4SF4

Column: 10142_2024_1499_MOESM8_ESM.docx-0-ID
Genes (355): ABCA4, ADGRF1, ADGRF5, ADH1C, AGER, AHNAK, AHR, AIFM2, AKR1B1, AKR1B10, AKR1C1, AKR1C2, AKR1C3, AKR7A3, ALDH3A1, ALDH3B2, AMBP, AMIGO2, AMN, AMOT, ANG, ANKRD36C, ANPEP, ANXA1, AOC1, APLP2, APOE, APOH, AREG, ARHGAP20, ARHGAP5, ASCL1, ATP13A4, ATP2A3, AUTS2, AVL9, AVPI1, AZGP1, BAG1, BARX1, BCAS1, BHLHA15, BIRC3, BLVRB, BMP3, BMP6, BPIFA1, BPIFA2, BRINP1, C12orf57, C1GALT1, C1orf116, C2, C7orf57, C9orf152, CA12, CACHD1, CALCA, CAPN5, CAPN9, CBLC, CBR1, CCND1, CCT6A, CD207, CD44, CDC42BPA, CDC42EP3, CDC42EP5, CDCA7L, CDH3, CDK2AP2, CDKL2, CES1, CHCHD10, CLDN1, CLDN10, CLDN18, CLDN5, CLEC3B, COL17A1, COL21A1, COL8A1, COMTD1, COX4I2, COX7A2, COXFA4L2, CPLX2, CPS1, CREB3L1, CRLF1, CRTAC1, CRYBG1, CST6, CX3CL1, CYBA, CYP24A1, CYP4F11, CYP4F3, CYTH3, DCBLD2, DEFB1, DMTN, DNAH11, DNAJC12, DPP4, DPY19L1, DPYD, DST, DUSP23, DUSP4, DUSP6, EGFR, EIF1AY, EIF4EBP1, EMB, EML4, EPS8L3, ERICH5, ERN2, ERRFI1, ERV3-1, EXPH5, FA2H, FCN3, FDFT1, FGA, FGB, FGG, FGL1, FIGNL1, FLNA, FNIP2, FOXA3, FOXQ1, FURIN, FXYD4, G6PD, GADD45G, GALNT10, GKN2, GLB1L3, GLCCI1, GLS, GLTPD2, GPC4, GPR35, GPT2, GPX2, GSR, GSTA1, GSTP1, H1-4, H2AC25, H4C3, HAS3, HBA2, HES6, HGD, HHLA2, HIP1, HLA-DQB2, HLF, HMOX1, HP, HS6ST2, HYCC1, ICAM1, ID1, IFI44L, IL1RAP, IL37, INHA, ISG20, ITGA2, ITGB8, IVL, KCNE3, KCNE4, KCNK3, KCNK5, KCNQ1, KCTD12, KLK10, KLK11, KLK12, KLK14, LCN2, LGALS4, LGR4, LRATD2, LRRN4, LTF, LYPD6B, MACC1, MACF1, MAGI3, MAML2, ME1, MET, MIEN1, MISP, MMP13, MMP28, MPZL2, MRPL41, MRPS26, MSLN, MSMB, MSRB1, MTLN, MUC13, MUC15, MUC21, MUC4, MUC5AC, MYOF, MZB1, NAA38, NFAT5, NIBAN1, NKG7, NNMT, NOTCH2, NOTUM, NPDC1, NPW, NQO1, NR0B1, NR0B2, NRP1, NT5E, ODC1, ORM1, ORM2, OSGIN1, OSMR, PAEP, PAG1, PCP4, PCSK2, PCSK9, PEG10, PER3, PGAP4, PGC, PGD, PHPT1, PI3, PIGR, PIM3, PLA2G10, PLA2G2A, PLS3, PNKD, PON3, PPL, PPP1R14A, PRKCA, PRSS2, PTPN13, PTPRN2, PURB, RABAC1, RAI14, RAMP2, RAMP3, RAPGEF5, RASA1, RASD1, RASSF8, RHOBTB3, RND1, RNF19A, ROS1, RPS4Y1, RPS6KA3, S100A2, S100P, SAMD4A, SCAND1, SCRN1, SDCBP2, SDF2L1, SEMA3A, SEMA3C, SERF2, SERPINF2, SERTAD4, SESN3, SGMS2, SHISA3, SLC14A2, SLC16A14, SLC16A9, SLC17A9, SLC1A7, SLC34A2, SLC5A3, SLC60A1, SLC7A11, SLFN5, SLITRK6, SMIM22, SMOC1, SMURF2, SNCG, SNRPB, SNX13, SPINK1, SPINK4, SPRED1, SPTB, ST6GALNAC4, STARD10, STEAP4, STK17A, SYT12, TALDO1, TCIM, TESC, TFF1, TFF3, TFPI2, TGFBI, THBS1, TLR2, TM4SF4, TM4SF5, TMEM141, TMEM176A, TMEM176B, TMEM256, TMEM59L, TMEM63C, TNC, TP63, TRIM31, TRIO, TSPAN7, TSPAN8, TXNIP, TXNRD1, UCHL1, VIL1, VMO1, VSTM2L, WIF1, WLS, XAGE2, XPR1, ZFP36L1, ZNF117, ZNF462, ZNF703

Column: 10142_2024_1499_MOESM9_ESM.docx-0-Differentially_module_genes
Genes (43): ANG, APLP2, ATP13A4, AUTS2, BAG1, CACHD1, CAPN9, CCT6A, CDCA7L, CDKL2, COL21A1, CREB3L1, CYTH3, DEFB1, DMTN, DPP4, DUSP6, EMB, FDFT1, FIGNL1, FNIP2, GALNT10, GLB1L3, GLCCI1, HAS3, HIP1, LYPD6B, MAGI3, ME1, MPZL2, NIBAN1, NPDC1, PER3, PGD, PLA2G10, PTPN13, SERPINF2, SERTAD4, SESN3, ST6GALNAC4, STEAP4, TRIO, ZFP36L1

Column: 10142_2024_1499_MOESM9_ESM.docx-0-Differentially_module_genes_1
Genes (42): ADGRF5, AKR1B10, ALDH3A1, AMOT, APOH, BMP3, C1orf116, C9orf152, CA12, CPLX2, CX3CL1, CYP4F3, EIF4EBP1, EPS8L3, ERN2, FOXQ1, G6PD, GPC4, HLF, KCNK5, KCNQ1, LRRN4, MSLN, NR0B1, NR0B2, ORM1, ORM2, PGC, PON3, PPL, PTPRN2, ROS1, SEMA3A, SHISA3, SLC1A7, SLC60A1, TCIM, TSPAN8, TXNRD1, UCHL1, VIL1, WLS

Column: 10142_2024_1499_MOESM9_ESM.docx-0-Differentially_module_genes_2
Genes (43): ADGRF1, ALDH3B2, AOC1, ASCL1, C1GALT1, C2, CBLC, CLDN1, CLDN5, CLEC3B, COX4I2, DPY19L1, ERRFI1, FCN3, GKN2, GPR35, HP, ID1, IVL, KCNE3, KCNK3, LGALS4, LGR4, LRATD2, MMP28, MUC21, NT5E, PCSK2, PGAP4, PI3, PIGR, PPP1R14A, RAMP2, RAMP3, SCRN1, SDCBP2, SLC34A2, SNCG, SPTB, SYT12, TFPI2, TMEM63C, XPR1

Column: 10142_2024_1499_MOESM9_ESM.docx-0-Differentially_module_genes_3
Genes (43): ABCA4, AGER, AVPI1, BHLHA15, BMP6, C7orf57, CDH3, CES1, CLDN10, CLDN18, COL17A1, CRTAC1, CYP24A1, DNAH11, DNAJC12, H2AC25, HBA2, HES6, HS6ST2, IL37, KLK10, KLK11, LCN2, MUC13, MUC4, NNMT, NQO1, PAEP, PCP4, PCSK9, PEG10, PLA2G2A, RND1, S100A2, SLC16A9, SPINK1, TM4SF4, TP63, TRIM31, TSPAN7, VSTM2L, WIF1, XAGE2

Column: 10142_2024_1499_MOESM9_ESM.docx-0-Differentially_module_genes_4
Genes (43): ADH1C, AIFM2, AKR1C1, AKR1C2, AKR1C3, AKR7A3, AMN, ANPEP, BARX1, CAPN5, CBR1, CD44, CDC42EP3, COL8A1, CRYBG1, DUSP4, FGA, FGG, FGL1, FLNA, FOXA3, FURIN, FXYD4, GLTPD2, GPT2, GPX2, GSR, GSTA1, HGD, HHLA2, HMOX1, ICAM1, KCNE4, KCTD12, LTF, MET, MUC15, OSGIN1, S100P, SLITRK6, TESC, THBS1, VMO1

Column: 10142_2024_1499_MOESM9_ESM.docx-0-Differentially_module_genes_5
Genes (42): AKR1B1, AMBP, ANXA1, APOE, AREG, AZGP1, BCAS1, BIRC3, BPIFA1, BPIFA2, BRINP1, CALCA, CD207, CPS1, CRLF1, CST6, CYP4F11, ERICH5, FA2H, FGB, HLA-DQB2, IFI44L, INHA, KLK12, KLK14, MSMB, MUC5AC, NOTUM, NPW, ODC1, RASD1, SLC14A2, SLC16A14, SLC7A11, SMOC1, SPINK4, TFF1, TFF3, TGFBI, TM4SF5, TMEM59L, ZNF703

Column: 10142_2024_1499_MOESM10_ESM.docx-0-id
Genes (72): ADGRF5, AGER, AMN, ATP13A4, AVPI1, BIRC3, BMP3, C1orf116, CBLC, CCT6A, CD207, CDKL2, CLDN18, CLEC3B, COL21A1, CPLX2, CPS1, CRTAC1, CX3CL1, CYP24A1, CYP4F3, DEFB1, DPP4, EPS8L3, ERRFI1, FA2H, FGA, FNIP2, FURIN, GLB1L3, GLCCI1, GPC4, GPR35, GPX2, GSTA1, HIP1, HLA-DQB2, HLF, ID1, INHA, KCNK3, KCNK5, KCNQ1, KCTD12, KLK11, LGR4, MAGI3, MUC15, NIBAN1, NOTUM, NR0B2, NT5E, PCSK9, PER3, PGC, PGD, PI3, PIGR, ROS1, S100P, SDCBP2, SEMA3A, SESN3, SLC7A11, SMOC1, TCIM, TFF1, TM4SF4, TMEM63C, TSPAN7, TXNRD1, WIF1

Column: 10142_2024_1499_MOESM11_ESM.docx-0-id
Genes (13): BIRC3, CCT6A, CPLX2, GLCCI1, GSTA1, HLA-DQB2, ID1, KCTD12, MUC15, NOTUM, NT5E, TCIM, TM4SF4

Column: 10142_2024_1499_MOESM15_ESM.docx-0-mRNA_1
Genes (8): GLCCI1, GSTA1, ID1, KCTD12, MUC15, NOTUM, NT5E, TCIM

Column: 10142_2024_1499_MOESM16_ESM.docx-0-TF
Genes (18): ARID3A, ATF1, BRD4, CDK9, CREB1, CREBBP, E2F1, EGR1, EP300, ERG, FOS, FOXA2, HDAC1, MAX, MAZ, RELA, RUNX3, SPI1

Column: 10142_2024_1499_MOESM16_ESM.docx-0-TF_1
Genes (23): ATF1, BHLHE40, BRD4, CDK9, CEBPA, CEBPB, CREBBP, ERG, ETS1, FLI1, FOS, GABPA, HDAC1, LMO2, MAX, MYOD1, PHF8, POLR2A, TBP, TFAP2C, VEZF1, YY1, ZEB1
